Paper: PMC5181672
Source: Rummagene, which extracts columns of genes from supplementary tables. Genes are given as human symbols even where the study used another organism, and not in the table's order.

Column: blc-2-blc160065-s001.xlsx-2_HBLAK_relevant_SNPs-Unnamed_10
Caption: [20]. Further information on filtering parameters and according numbers of variant is given in **supplementary file 1, sheet 1**  Supplementary File  Click here for additional data file
Genes (940): AARS1 AASDH ABCA9 ABCC11 ABCG5 ABCG8 ACIN1 ACKR4 ACOXL ACSM2A ACTBL2 ACTL9 ACTN1 ACTR5 ADAM18 ADAM7 ADAMTSL1 ADCY6 ADGRG6 ADO AFAP1 AFDN AFMID AGTR1 AHNAK AHNAK2 AJAP1 AKAP12 AKAP3 AKAP5 AKR1B15 AKR1E2 ALKBH1 ALPK2 ALPK3 AMACR ANK3 ANKAR ANKRD10 ANKRD18A ANKRD18B ANKRD27 ANKRD36 ANKRD44 ANKS1A ANO3 AP5Z1 APBA3 APC2 APLP1 ARAP2 ARCN1 ARF3 ARL2BP ARMC3 ARMC9 ARSD ASB10 ASB16 ASPHD2 ATG4C ATG4D ATP13A5 ATP1A1 ATP1A4 ATP2B2 ATP4A ATP6V1G1 ATP9B ATRAID ATRIP ATRN AURKB BACC1 BACH1 BAIAP2L2 BAZ2B BCAM BCHE BCKDK BCL9 BCLAF1 BIRC3 BIRC6 BLTP3A BMAL2 BMP5 BPIFB1 BRCA1 BRD3 BSPRY C10orf71 C16orf78 C18orf63 C1QTNF8 C1orf116 C22orf42 C6orf15 C7 C9 CA10 CAAP1 CACNA1C CACNA1I CACNA1S CACNG1 CALCOCO2 CAPN8 CAPN9 CASP12 CASP6 CASR CATSPER4 CBLC CBS CCDC116 CCDC141 CCDC158 CCDC18 CCDC27 CCDC57 CCDC7 CCDC9B CCHCR1 CCL8 CCN4 CCN5 CCR7 CDC14A CDC25A CDH3 CDH4 CDH5 CDHR5 CDK11A CDR2 CDS1 CDSN CELA1 CELSR2 CENPF CEP128 CEP170B CEP76 CEP89 CERK CERT1 CFAP47 CGN CHD7 CHD9 CHERP CHMP1A CHORDC1 CHRAC1 CHRDL2 CHSY3 CILK1 CIMIP2A CIMIP2C CLCN1 CLEC1A CLEC3A CLIC1 CLPSL2 CLSPN CLTCL1 CLVS1 CMKLR1 CMTM5 CNGB1 CNKSR1 CNTLN CNTNAP3 CNTNAP4 COG5 COL11A1 COL14A1 COL19A1 COL6A3 CORO6 CPLANE1 CPO CPT1A CR1L CR2 CRLF2 CROCC CRYBG2 CRYM CSPG4 CTBP2 CTC1 CTSF CTSH CTTNBP2 CUTA CYB5A CYBA CYBC1 CYP19A1 CYP21A2 CYP2B6 CYP4V2 CYP7B1 DAGLB DCAF6 DCBLD2 DCST2 DDC DDR1 DDX24 DDX31 DEFA4 DENND3 DHDH DHRS4L2 DHX16 DISC1 DLC1 DLGAP5 DMBT1 DMGDH DMPK DMRT3 DMWD DNAH12 DNAH17 DNAH5 DNAH6 DNAH7 DNAH8 DNAH9 DNAJB12 DNASE1L1 DOCK11 DOCK6 DOK2 DOK7 DOT1L DSG1 DVL2 DYTN ECH1 EDEM3 EEA1 EEF1A1 EGFL6 EIF2A ELAVL4 ELP2 EMILIN3 EML4 ENTPD6 ENTPD8 EOMES EPC2 EPHA2 EPHA3 EPHB1 EPPK1 ERAP2 ERICH6B ERRFI1 ESPNL ESRRA EVA1A EVC EXD3 EXOC3L1 EXTL1 F5 FABP3 FAM107B FAM110A FAM124B FAM167A FAM184B FAM186A FAM186B FANCA FANK1 FARP1 FAT2 FAT3 FBRS FBXO2 FBXW8 FCER2 FCRLB FERMT1 FGFBP2 FHAD1 FKBP6 FKTN FLG2 FLNA FLRT1 FMN2 FMNL3 FNBP1L FNIP2 FOXA1 FRG2C FRY FSCB FSTL3 FTO FUT5 GAB3 GABRD GAL3ST2 GARIN5B GBP4 GCNA GFPT1 GJB4 GJB7 GJC3 GLB1L2 GLIS1 GNGT1 GOLGA1 GOLGB1 GORASP1 GORASP2 GOT1L1 GOT2 GPATCH11 GPBAR1 GPHN GPLD1 GPRIN1 GRAMD1C GRID2 GRIN2B GRIN3A GRIP1 GRIPAP1 GRK2 GRK7 GRM2 GSE1 GTPBP6 GUCY1A1 HACE1 HAVCR1 HCLS1 HDGF HDLBP HEATR4 HEATR5A HEPN1 HIGD1B HIRIP3 HLA-C HLA-DQA2 HLA-DQB1 HLA-G HMGCS1 HMMR HOOK2 HOXB1 HS3ST5 HSD17B3 HSD3B1 HSF5 HSPBAP1 HTN1 HTT HYDIN HYKK ICAM5 ID1 IFNA10 IFNK IFT46 IFT74 IGDCC4 IGFL1 IGFLR1 IGLL1 IGSF9 IL17RC IMMP1L INF2 INTS1 IQCN IRAK2 IREB2 ISX ITGA3 ITGAM ITGB5 ITPR3 ITSN2 KALRN KCNH3 KCNH6 KCNJ14 KCNK4 KCP KDF1 KDM5A KDR KIAA1755 KIF18B KIF27 KIR3DL1 KIRREL1 KITLG KLHL25 KLHL38 KLK14 KLRC1 KLRF2 KNL1 KRABD3 KRT31 KRT32 KRT37 KRT38 KRT5 KRT7 KRT74 KRT80 KRTAP10-1 KRTAP10-5 KRTAP4-7 KRTAP4-8 KRTAP4-9 KRTAP5-6 KRTAP9-2 LAD1 LAMA5 LAMB2 LAMC1 LARP4 LMO7 LNPEP LONP1 LONRF1 LPIN1 LPL LRIG1 LRP2 LRRC26 LRRC7 LRRIQ1 LRRIQ4 LRRTM1 LSS LTA LTBP4 MACF1 MAGEC2 MAMDC2 MAP1A MAP2K2 MAPK8IP3 MARCHF1 MARF1 MASP2 MAST2 MAVS MDGA2 ME3 MEAK7 MEFV MELTF METRNL METTL16 METTL25 MGME1 MID1 MIMS1 MINDY4 MISP MLXIP MMP10 MMP12 MMP14 MMP8 MORN5 MOSMO MPEG1 MPP7 MPPED1 MPRIP MREG MRGPRX3 MRI1 MROH9 MRPS12 MSH6 MT1E MTRFR MUC12 MUC16 MUC17 MUC20 MUC22 MUC4 MUC5B MUC6 MUCL3 MYADML2 MYBPC2 MYCBPAP MYH1 MYO15A MYO5C MYOM3 MYOT MYRIP NAP1L1 NAT14 NAV2 NBAS NBEAL2 NBPF1 NCAN NDOR1 NECTIN4 NELL1 NFATC1 NFATC2 NFKBIZ NHS NIBAN1 NID2 NKX2-2 NLRP1 NLRP2 NLRP8 NLRX1 NMBR NME8 NOAZFP NOBOX NOP53 NOP58 NOTO NPHS2 NR0B2 NRDE2 NREP NRG1 NRIP1 NUAK2 NUP188 NWD1 NYNRIN OBSCN OPLAH OR10AD1 OR10K1 OR10V1 OR13C5 OR1L4 OR2A14 OR2T12 OR4C12 OR4C16 OR52I2 OR52N4 OR5I1 OR5K1 OR6C76 OR8B4 OSBP2 OSBPL1A OSGIN1 OVCH1 OVCH2 P2RX3 P2RX7 PADI1 PADI4 PAPLN PAQR3 PARP1 PATJ PAX1 PCDHA4 PCDHA7 PCDHA8 PCDHB15 PCDHGA8 PCF11 PCSK1 PDE1C PDE4DIP PDIA2 PDLIM7 PDSS1 PDZD8 PER1 PER3 PEX1 PEX13 PFAS PFKM PGM1 PHACTR3 PHF1 PHF3 PHLDB3 PI3 PIK3C2A PKD1L2 PKHD1L1 PLA1A PLCD1 PLEKHM2 PLEKHN1 PLIN1 PLIN4 PLPPR3 PLSCR3 PLXDC1 PLXNB2 PNKP POLI POLM POLR1A POLR2G POMT1 POTEC PPARA PPEF1 PPFIBP1 PPFIBP2 PPP2R3A PPP6R2 PRAMEF1 PRAMEF11 PRAMEF2 PRKD3 PRMT9 PRPF4 PRR36 PRRC2C PRSS37 PRUNE2 PSAPL1 PSG1 PSG4 PSMB1 PSMB2 PSMD13 PTGR1 PTH2R PTK7 PTPDC1 PTPN12 PTPN7 PTPRD PTPRN PUM1 PUS7L PVR PVRIG PXDN PXDNL PYGO1 RADIL RALY RBBP4 RBM48 RBMX RECQL5 RELN REXO1 RGL3 RGS11 RGS22 RGS3 RHO RIF1 RIN2 RIT2 RMP64 RNF135 RNF157 RNF17 RNF212 RNF43 RNF44 RP1L1 RPAP1 RPL14 RPS3 RPS6KB2 S100A12 SAA1 SAFB2 SAMD5 SAMD9L SATB2 SCRN3 SCUBE3 SDAD1 SDK2 SDSL SEM1 SEMA4D SENP1 SEPTIN7 SERINC2 SERPINA4 SERPINA7 SERPINB2 SERTAD4 SETBP1 SETX SF3B1 SH2D4A SH3TC1 SHC3 SHROOM3 SIAE SIGLEC1 SIK1 SIN3B SKA3 SKOR1 SLC15A4 SLC18A1 SLC22A24 SLC25A11 SLC25A27 SLC2A11 SLC39A4 SLC41A1 SLC44A4 SLC4A1 SLC5A9 SLC60A2 SLC67A2 SLC7A2 SLC7A7 SLC9A4 SLC9C1 SLIT3 SLX4IP SMIM11 SNAP47 SNCAIP SNED1 SNX15 SOCS6 SORBS1 SORT1 SOWAHC SOX13 SPAG4 SPAM1 SPATA21 SPATA31C1 SPATA31G1 SPDYE1 SPEF2 SPHK2 SPOCD1 SPPL2C SPRR1A SPRR1B SPTA1 SPTB SQOR SRCIN1 SRGN SRRM4 SSC5D SSH1 ST3GAL6 ST8SIA1 STK24 STON2 STPG4 SVEP1 SYCP2 SYCP2L SYNPO2L SYT8 TAAR9 TAFA3 TARBP1 TAS1R1 TAS2R10 TAS2R3 TAS2R30 TBPL2 TBXAS1 TCF15 TCN2 TCP11L2 TDRD9 TDRKH TEDDM1 TEK TEKT1 TEKT4 TENM3 TENT5B TERF2IP TG THAP7 THBS4 TIMM17A TJP1 TLL2 TM4SF5 TM9SF1 TMCO4 TMEM143 TMLHE TMPRSS13 TNC TNFRSF10A TNFRSF10C TNFSF10 TNFSF15 TNK2 TNKS2 TNS2 TNS3 TOLLIP TOMM40 TOPAZ1 TOX TPMT TPTE TRAIP TREML2 TRIM10 TRIM11 TRIM13 TRIM15 TRIM24 TRIM41 TRIM5 TRIM50 TRIM68 TRIM71 TRIP6 TRPM1 TRPM8 TSKU TTC21B TTN TUBB4A TUSC1 TYW1B UBR4 UGGT1 UGT1A3 UGT1A4 UGT1A7 UGT2B15 ULK2 UNC13B UQCRC2 USP21 USP26 USP31 USP6 VCF2 VGLL3 VNN2 VPS13A VPS37C VPS41 VWA3B VWA5B1 VWF WDFY4 WDR25 WDR35 WDR47 WDR62 XIRP1 XPO4 XRCC4 XRRA1 YLPM1 ZAN ZBTB16 ZBTB22 ZBTB25 ZBTB7A ZC2HC1A ZC3H11A ZC3H12D ZC3H3 ZC3H4 ZCCHC8 ZDHHC8 ZFHX3 ZFP28 ZFP64 ZFPL1 ZGRF1 ZMIZ2 ZNF107 ZNF117 ZNF14 ZNF174 ZNF208 ZNF212 ZNF253 ZNF280A ZNF285 ZNF333 ZNF426 ZNF469 ZNF500 ZNF518A ZNF519 ZNF568 ZNF57 ZNF584 ZNF594 ZNF598 ZNF609 ZNF664 ZNF676 ZNF678 ZNF681 ZNF699 ZNF700 ZNF708 ZNF717 ZNF786 ZNF865 ZNF99 ZP1 ZSCAN20 ZSCAN9

Column: blc-2-blc160065-s001.xlsx-3_Genes_mutated_in_UC-Genes_reported_to_be_frequently_mutated_in_urothelial_carcinoma
Caption: [20]. Further information on filtering parameters and according numbers of variant is given in **supplementary file 1, sheet 1**  Supplementary File  Click here for additional data file
Genes (75): ANK2 ANK3 ARID1A ATM BCL2L1 BRAF BTG2 CCND1 CCND3 CCNE1 CDKN1A CDKN2A CDKN2B CEBPA CHD6 CREBBP CSMD3 EGFR ELF3 EP300 ERBB2 ERBB3 ERCC2 ESPL1 FAT4 FBXW7 FGFR3 FHIT FOXA1 FOXQ1 GPC5 HORMAD1 HRAS KALRN KDM6A KLF5 KMT2A KMT2C KRAS LAMA4 LRP2 MDM2 MUC1 MYC MYCL NCOR1 NECTIN4 NF1 NFE2L2 NFE2L3 PAIP1 PDZD2 PIK3CA PIK3R4 PPARG PTEN RAD51 RB1 RHOA RHOB RXRA STAG2 SYNE2 TOP2A TP53 TRAK1 TRIO TRRAP TSC1 TXNIP YAP1 YWHAZ ZFP36L1 ZFR2 ZNF703
